Source: Rummagene, which extracts columns of genes from supplementary tables. Genes are given as human symbols even where the study used another organism, and not in the table's order.

Genes (11): CCL3, CCL4, CXCL11, CXCL8, IL11, IL22, IL6, TRAF2, TRAF3IP2, TRAF5, TRAF6
Column: fimmu-12-626895.nxml--Gene_category
Caption: genes after removal of the signal peptide sequence was amplified with gene-specific primers ( **Table 1**)  Transcriptional fold changes of inflammatory cytokines, chemokines, antibacterial peptides and downstream signaling-related genes in yellow catfish PBLs after treatment with the rPf_IL-17A/F1, 2 and 3 proteins (500 ng/mL) for 3 h, 6 h and 12 h3 hInflammatory cytokineIL-6IL-11IL-22TNFαIFNγ1ChemokineCXCL8CXCL11CCL3CCL4Antibacterial peptideLEAPβ-defensinsDownstream signaling-related geneACT1TRAF6TRAF2TRAF5TAK1

Paper: PMC8276262
